Paper: PMC11143236 (part 1 of 2)
Gene lists read by software from the paper's tables and supplementary files (Rummagene). Names were converted to human gene symbols, whatever the organism studied; row order is not kept.

Column: 41467_2024_49105_MOESM1_ESM.pdf-1-Gene
Genes (5): MYC, ZDHHC20, STAT3, GAPDH, YTHDF3

Column: 41467_2024_49105_MOESM5_ESM.xlsx-Result-Gene
Genes (1029): C11orf58, RPL13, CNOT1, PTPRF, ARHGEF1, PHB1, PSMD6, CNOT10, CLIC1, H3-3B, KDELR1, RPS25, DSP, CORO1B, SCIN, ALYREF, PSMC1, NCAPD2, CGN, KIFC1, SKP1, RPL30, TOMM34, GSK3B, CISD1, PSIP1, TWF2, UBC, ATP6V1A, AHSA1, S100P, PERP, SCAMP3, CNN2, ARF1, QARS1, YWHAB, CD44, TMEM109, ACTN1, ARPC5L, RPS27, ANXA11, SFPQ, EIF6, HYOU1, RPS24, CCT2, FARP1, PGK1, SSR4, DYNC1H1, ATP5F1B, SARS1, EEF1A2, SF3B3, DDX17, NSF, CSTA, EIF4B, HNRNPL, S100A4, COPA, ATP2B1, TPD52, RAB5C, C1QBP, MTCH2, RPL21, MYH10, MAP2K3, RARS1, TMX1, EFTUD2, HSPA4, NT5E, H2AZ2, LSM14A, ATP5PB, IQGAP1, BET1, TPM1, SNW1, PABPC1, RPS12, ENO1, RHOG, RALY, RNH1, PACSIN3, H1-0, CNDP2, IPO7, RPL3, CTNND1, RAB13, DDX21, VPS35, RAD23B, PDCD10, POLB, ARPC3, VAMP3, ANTXR1, STXBP3, RRAS, HSD17B10, PSMC6, DNAI7, HSPA8, LRRFIP2, BST2, QPCTL, RPL11, DBN1, CCT7, RPS15, SURF4, UACA, CPT1A, SERBP1, MCM3, INF2, EIF4A3, MTFR1, LIMCH1, TMEM97, FOLR1, TMED7-TICAM2, ACAA2, COX5B, CAPZA2, ARL1, COMT, DSG2, MTHFD1, RFC5, NCBP1, HNRNPR, SPTAN1, U2AF1L4, HMG20B, PTBP1, USP9Y, SRSF1, RAP1B, YWHAQ, RPS17, HRG, TOMM22, RPS7, RBM15, SPTBN1, CDH2, TFRC, NAP1L4, AIF1L, TRMT112, LIMK2, MARS1, PRDX1, MYO5A, FLII, GSTP1, VPS51, RPL18, TMOD3, DSTN, SET, FAM162A, RPS4X, PCBP2, ATP5PD, SLC38A2, RPA1, BAIAP2, DNAJC11, DBT, MDH2, ASNS, OSBPL8, MISP, YWHAG, PRDX5, RAB8A, GRWD1, DHX15, RPS14, JPT2, RFC3, CFL1, YWHAZ, MCM5, CAPNS1, UQCRB, EPRS1, GARS1, PPP1CB, VDAC3, SNRPD2, DSG1, HNRNPA0, MYO18A, RBBP4, HMOX2, DST, FLNA, TNPO1, H1-2, ABLIM1, PCMT1, SLTM, MRPL16, FTSJ3, UBQLN1, SCP2, RAB2A, PSMA7, BAIAP2L1, GNMT, ACTB, ATP5MG, LBR, CPS1, RPS5, NSUN2, CDKN2A, DAD1, RPL17, HSPH1, PRNP, RPS8, EIF2S1, PSMA5, MACF1, DPM1, STRAP, NPEPPS, RPL38, SLC25A3, NPM3, ACADVL, GMPS, PDIA6, IARS1, PHB2, VKORC1L1, DLAT, KCTD20, XRCC5, TPM4, ACTL6A, RBMX, GFPT1, RRBP1, HLTF, TXN, PFN1, NFAT5, CD109, CEP290, ACSL4, MYL1, TRIM28, MYL6, MGST3, BCAP31, OXA1L, GPKOW, PLS3, PABPC4, LETM1, ERH, PDCD4, BIRC2, RPLP1, DHX9, FARSA, TWF1, EIF5A, B2M, TARS1, HSPA1B, SNTB2, TUBB4A, CASP14, MAPKAP1, ALDOA, POLR2H, APMAP, DMD, ARL3, ANPEP, GPRC5A, HSPA6, NUP155, PRKDC, RPS18, EIF4G1, CTNNA1, PDLIM1, TMEM43, RAB14, GNB2, CAVIN1, CALU, TUBB4B, HNRNPAB, HNRNPH2, RPL34, MCAM, PGAM1, SLC3A2, SAFB2, H2BC21, DDX1, ARPC5, TBL2, LMO7, POLE3, TARDBP, LASP1, CLIC4, VAT1, TRAF2, CUX1, HSP90AA1, HPRT1, S100A16, KPNA2, CAPRIN1, RAB11A, HNRNPA2B1, ITGB1, KIF5B, RPA2, GOLGA2, PPP1CA, RPS23, HSPB1, RPN2, CEBPB, NDUFA9, FARSB, RPL22, LIMA1, NDUFA5, CALD1, MT-CO2, HNRNPF, RPL28, PPFIBP1, PGAM5, RPL7A, PHLDA2, GLRX3, DOCK7, ITGA6, RPS11, MT-ATP6, RPL24, RAB6A, GSTM5, MICAL3, SMC3, CCDC86, TMSB10, MYH14, TFAM, EMD, ARPC4, NCKIPSD, SNRNP200, SLC4A7, UQCRC2, PDHB, ARPC1A, XPOT, RPL6, RAB35, H2BC13, RANBP1, TCOF1, ALDH7A1, SEC24C, RPL31, PLEKHG3, LYZ, IRS2, ITPR2, NNT, BCLAF1, ASS1, DHCR7, SLC25A5, RAI14, RPL12, FHOD1, KIF22, SH3BGRL3, ATP1B3, ZC3H11A, MCM7, COPE, GNG5, HNRNPD, MKI67, VAPA, FEN1, TOP1, PDCD6, ALPI, SRP9, XPO5, APEX1, PDZD11, SF3B6, RFC1, RAC1, TES, KPNB1, LIG3, CBX3, GNA11, KIF23, MSH2, MZT2B, RPL9, DRG1, EIF2S2, ITPR3, RBBP7, SCRIB, TUFM, NDUFAF2, KIF2A, CAV1, HSP90B1, AURKB, STOM, TIMM50, DNAJC9, RPL27A, PPP1R12A, CKAP4, ACTA1, ATP5PO, VASP, HDLBP, SF3B4, STON2, DCD, DNM2, VCL, CPNE3, COPG1, HNRNPC, SFXN3, CACNA2D1, GNAS, ELOB, IMMT, DDX5, MYOF, MTDH, FLOT2, NONO, P4HB, SFXN1, HOXC13, CORO1C, RPL15, CD55, SMARCA5, AIMP2, ADAR, CETN2, OXSR1, CCT4, VIM, SEC61B, TUBB3, CCT6A, PPP2R1A, GSTM3, RPS26, ILF2, DDX39A, RPL23A, SLC2A1, STOML2, ATP1A1, EIF4G2, SRC, KRT18, FLOT1, ESYT1, H1-3, SYNJ2BP, TKT, PSMC4, NUCLEOLIN, UBXN1, PGRMC1, RAB7A, NDUFS8, ATP6V0D1, TMED5, S100A6, ATP6V1C1, GJC1, HMGB1, NSDHL, VAMP8, KIAA1671, FPGS, PRPF19, PAICS, IMPDH2, SLC1A5, RPS19, SRM, RBM39, CHCHD3, RUVBL1, SEPTIN7, TFEB, RPS15A, SLC16A3, RBM14, RPS10, RPL26, RPSA, AFAP1, S100A11, KHSRP, SSR1, NDUFB11, HNRNPUL1, PSMD11, EEF1G, IGF2BP3, RECQL, PRSS3, CSTB, TPD52L2, KHDRBS1, DLST, GAS2L3, LEMD2, CCT3, SQSTM1, ADD3, MAP4, PFN2, UGDH, TRIP6, HNRNPM, SEC22B, ATP5PF, IPO5, HYDIN, YTHDF3, FAM120A, FUS, TAF15, HSP90AB1, PLIN3, LDHB, ACTN4, UPF1, SYNE1, TLN1, VAPB, KLHL22, HNRNPH3, STT3A, PPP1CC, SEPTIN9, RALA, TAGLN2, GNAI3, SRSF10, GCG, PPP1R9A, RPL19, HNRNPH1, MCU, SMTN, ATP5MF-PTCD1, RPS20, ANLN, PTMA, PSMD5, YBX3, AIMP1, ANXA5, MCM4, CAPZB, CWC15, DYNLL1, SLC25A4, NDUFV2, RPL4, FLNB, PRKAR2A, CDH13, RPS28, GSPT1, TECR, ABI2, XIAP, ACTR3, EFHD1, ATP1B1, MOGS, HPCAL1, RPL10A, DDX3X, IPO9, SIPA1, DYNLRB1, LGALS1, GNB1, CAND1, LPCAT1, NDUFS3, ALDH18A1, SLC7A5, ANXA4, ZNF185, EXOSC4, ANXA7, MPRIP, GART, MYH9, DNAJA1, ADD1, BOLA2B, TUBA4A, NDE1, DARS1, SOAT1, COX5A, FUBP1, ZNF326, NUP160, BRCA1, PARP1, SRSF3, PRKCA, CAD, H1-4, STK26, ELAVL1, CNP, CAAP1, EHD1, PRPF8, ACAD9, RPA3, RUVBL2, G6PD, RPL7, ATP5F1A, NUP93, PARK7, ATP6V0A1, TPRN, LRRC59, SAMM50, LMNB1, PSMC5, SLC30A1, LACTB, LRRFIP1, CAPZA1, UBAP2L, MISP3, EPPK1, SYNCRIP, RTRAF, TMEM33, FSCN1, CHAF1B, NCEH1, ARPC2, CSE1L, TUBA1A, VARS1, SRSF9, CSRP1, JUP, NPM1, TOR1AIP1, CORO2A, KTN1, HADHB, TRIP13, RPS29, CHD4, ERLIN1, HMGN1, RPL27, DIXDC1, IKBIP, LMNA, S100A10, THRAP3, ZC3H15, ZDHHC20, CHMP4B, SLC35B2, FASN, PCNA, XRCC1, LMAN1, RTCB, DNAJB1, YWHAH, RAB1B, GNAI1, GAPDH, CLTA, HNRNPDL, DR1, SPECC1, H1-5, PRDX6, RPL23, PPIA, MACROH2A1, CDC37, ATAD3A, AMOTL1, TRIM25, LUZP1, RPL36, CNOT7, SSBP1, RFLNB, KIF14, SRSF7, POLR1G, ABCD3, S100A8, MARCKSL1, SAP18, SLC25A11, PLEKHA6, HNRNPA3, SUB1, SLC25A1, MYO10, AP1B1, YWHAE, RPN1, ERBIN, SNRPN, ARPC1B, SPTBN2, C4A, NEXN, WDR70, ACP1, CYB5R3, CNOT12, KLC1, ZMPSTE24, HSPE1, RAN, MARCKS, RPS16, LDHA, RAB34, GSPT2, SMCHD1, PKM, RPS6, ARF6, EBP, BSG, SMC4, SMNDC1, MTHFD1L, HNRNPA1, RPS2, SYNPO, ATP2A2, VDAC1, TMED9, PFKP, TRA2B, TRIM21, SEC61G, ATXN2L, NAT10, CACYBP, PALS1, ALDOB, COBL, COX4I1, TPR, TOP2A, PHGDH, TRA2A, BANF1, PKP3, CLTC, CNOT9, MYL9, ILF3, MSN, BAG2, NAP1L1, ANXA6, HMGB2, BASP1, PTPMT1, RALB, ABCF1, ILK, TUBA1B, PRDX2, ITPR1, TPI1, ATP6AP1, HSPA9, CSNK1A1, HNRNPK, RICTOR, DNAJA2, PODXL, PSMD8, RSL1D1, UNC45A, EIF3F, GNG12, TMOD1, ARF4, HMGA1, XPO1, TPM3, ANXA1, SRPRB, PSMC3, SRP14, CCT5, MYO1B, LGALS3, GIPC1, RPLP2, DDX19A, GRN, RPL10, RPL13A, EIF5B, H4C1, GTF2I, LARP4, RPS3, PPP2CA, ERLIN2, EEF1B2, CTNNA2, RPL8, FASTKD4, XRCC6, TPM2, ZC3HAV1, YBX1, PSMC2, COPS3, LAMP1, MYO1G, RCN1, RFC4, PIP, PSMD2, WDR1, ATAD1, PSMA4, RAB10, PCBP1, COX7A2, ITPRID2, ANXA2, DDOST, SEC11A, HLA-C, AARS1, SLC25A13, RPS9, HADHA, RCC2, SF3B2, ALPL, EIF2S3, TUBB, GSN, HSPA5, SNRPD3, RPL29, CANX, TOMM40, S100A9, ELOC, HNRNPU, ALPP, DNAJB12, ACTR2, RPS13, EFHD2, RBM4, THOC2, TMED10, HACD3, RPL32, MYO1C, NDUFA13, STIP1, PDLIM7, G3BP1, DBNL, NCAPH, RPL18A, MYL6B, ASPH, COX15, RPS21, TSLIG3B, GCN1, PPP1R9B, MB21D2, STX4, EGFR, NDUFS1, S100A7, APRT, ACTR1A, HSPD1, PALM2AKAP2, PSMD14, PLK1, ARGFX, HDAC1, NDUFB10, CPNE1, ADGRE5, TMPO, VDAC2, RHEB, RNPS1, PTGES2, DCTN4, UBA1, CDK1, PPP1R13L, EEF1D, SAFB, MYLK, SFN, FAF2, RPL35, PRPS2, MYL12A, CALM3, BZW2, SRGAP2, RAB5A, FXR1, TUBG1, SVIL, EIF3M, SRSF6, NUDT21, OGDH, EEF2, HMGB3, GNAI2, MATR3, CRIP2, CRACD, NAA50, COX20, RPLP0, CYB5B, SSR3, AIFM1, CLPTM1L, MYO1E, U2AF2, TRAP1, RACGAP1, ACTG1, MYBBP1A, TLN2, CDC42, PXN, PPP2R2A, DNAJA3, DDB1, CCT8, H2AC1, ATP5F1C, TFCP2, PAWR, TCP1, RACK1, NOSIP, SDHA, CAPG, CTPS1, ATP5MK, HEATR1, CTTN, CFL2, LRPPRC, NUDC, RBM12B, AHNAK, PPP1R18, PLEC, RPS3A, DAPK3, EIF4A1, PAPSS2, RAB1A, RPL14

Column: 41467_2024_49105_MOESM6_ESM.xlsx-C474S__WT-Gene
Genes (1435): EIF3M, DLGAP5, TPM2, PRCC, HDLBP, DHX37, TFB1M, SERPINH1, RPP30, H1-2, SYNCRIP, NOSIP, LMO7, PRMT5, EEF1A2, GFPT1, MRPL12, CHD2, STK3, UBA1, PPHLN1, TRIM56, CEBPZ, PAICS, AKAP8L, PRPF40A, RPL3, NDUFB4, SCYL1, ELOA, CLTC, GNB4, PKP3, MRPL13, MCCC2, NUDT16L1, THRAP3, RPS5, ACADM, CYC1, KPNA6, RFC4, IGF2BP3, SRP72, GAN, PGAM5, LYAR, STUB1, MYL6B, SH3BGRL2, PSMC6, CLNS1A, MYH14, RBMX, PLS3, IDH3A, CPEB4, NOC4L, RTRAF, ACTL6A, PON1, SSR1, NDUFA8, SMN1, PSMC5, SNRNP200, SMC4, DHX29, ATAD3B, TRMT112, BAG4, YY1, MSH2, C4A, MRPL10, APOBEC3C, MRPS12, HNRNPAB, COIL, HNRNPD, ITPRID2, RPS15, PAIP2, MRPS18B, SMG7, RFC3, ZC3HAV1, PLRG1, SNRPA1, NDUFS5, RPL24, RCN2, GTPBP1, GLB1, PRIM2, PYGB, PFAS, TRIM28, CDC42EP1, NUSAP1, HNRNPF, PCK2, HNRNPA2B1, ZBTB39, DDX39B, RUVBL2, NDUFS7, C5, ERH, MOCS2, OTUD4, RBM15, RPL12, AATF, CCT2, PRDX4, PPP1R12A, PLK1, WDR75, RPA3, SF3B1, CDC40, PSMB1, HPRT1, SRBD1, CCAR2, DBN1, EEF1B2, DNAJA2, HDHD5, ATXN2, ORC2, SPTAN1, UACA, ZKSCAN3, VPS35, GPBP1L1, RPN1, LUC7L3, FAM168B, DIMT1, ZFR, YTHDF1, PABPC4, ZNF326, RPL7, TFAM, RSL1D1, ATP6AP2, VPS37B, RPS2, TMOD2, EXOSC1, EXOSC6, FBLL1, SURF2, HSP90AA1, PDIA6, TRIP13, FSBP, ARHGEF11, MTDH, P4HB, XPO1, CAND1, PAK1IP1, CNN2, YBX1, MRPL19, ATP5MK, HNRNPUL2, PURB, SAMD4B, RPS13, RPL22, EPRS1, SIN3A, AP3B1, MRPL41, ARL1, PPP1R13L, SSR4, IMPDH1, COX5B, FUBP3, MYCBP, MAIP1, CAPN1, MRPS25, LSM14B, EFHD2, KIF14, SRSF5, HSPA5, CSRP2, ADAMTS1, VDAC1, SRP19, DLAT, IPO5, RPL11, CGN, NDUFAF4, GARS1, ZC3HAV1L, PRDX5, TSLIG3A, RPS14, CCDC12, ORC5, TDRD3, UQCRC1, DZIP3, PSMD2, HNRNPH3, RFC1, TIPRL, HNRNPH1, UBAP2, PPP2CA, RBM17, RALY, RCN1, RPS9, HMMR, SECISBP2L, EIF3L, USP7, H2BC13, FERMT2, NIFK, NES, DNAH8, THOC6, CPSF7, TCF20, PLAT, FLII, AHCY, DNAJB6, TUFM, NSMCE2, NSUN2, RPL23, EIF5A, ARHGEF2, BCLAF1, ELP1, YWHAE, ACLY, ATP2A2, RBM4, MRI1, FARSB, RPS27L, SEH1L, KHSRP, UPF3B, KRT18, GAPDH, KIF1C, EIF2S1, MYO5A, RPL7A, LRRFIP2, SAFB2, EXOSC9, RBM22, KIFC1, FAM120B, CENPV, HNRNPA3, ETFB, EIF4H, RARS2, RPA2, DDX24, SLC25A32, CARS1, NCAPD2, CHD4, PSPC1, TWF2, TMPO, RPS25, BCCIP, SMARCC2, ASS1, CNOT9, ACTG1, KLHL12, UBAP2L, MRPS34, ZNF157, DOK6, MFAP1, EIF4A1, COPA, MCM3, DYNC1H1, RPS28, SARS2, MRPS31, TRAM1, CEP55, TBC1D17, MYO6, IDH3B, GATAD2B, SRPRB, CALM3, AKAP1, USP39, RNF138, MYO1D, DDX52, PWP1, UQCRC2, CSNK2A3, RPL4, NDUFA5, COXFA4, MCRIP1, ZC3H14, EFHD1, SLC25A4, MRPS35, NDUFS3, PAIP1, SRSF1, MRPS17, RBM26, APOBEC3F, PHC2, SLC25A6, WDR1, PRSS3, DSP, LIMA1, MAGED1, MRPL9, MPHOSPH10, MGST3, TAF6L, AGO2, DYNLRB1, CALD1, RO60, GSTP1, CNBP, RPL6, HDAC1, AAR2, MRPS9, AIF1L, LUC7L2, TJP2, RPL30, EIF2B4, TPM4, UBXN1, RPL13, RBBP7, COA7, TIA1, TSLIG2, MRPL57, ATG4B, SNW1, NDUFA13, PPAN, CRKL, EXOSC8, USP54, MRPS26, CSDE1, TOP3B, HSD17B10, RRP15, MRPS28, CAPZA2, AGFG1, CLPX, PRDX2, TUBB2A, NME1, AURKB, NUP188, FBL, C8orf33, MRPL50, ZNRD2, RAB1B, LARP4B, SPATS2, PSMD3, NUP62, NCLN, LAMB1, TIMM50, FHL1, CCT3, RFC5, U2AF1, NHP2, ATP5F1B, EDC3, CAPN2, CPSF1, SRSF6, RPL31, CFL1, RBMS1, MAP4, MRTO4, SFXN1, NEXN, ARPC3, MOV10, MEPCE, PSMD10, ZNF207, EIF4G3, TMOD1, LSM2, CKAP4, RPRD1A, ANXA2, GRB2, WDR12, FEN1, PPP6C, HADHB, HNRNPR, TIMM23B, RRS1, PRPF8, LRRC47, GSPT2, AKAP8, CAPZB, RBM4B, ATP6V0D1, MTHFD1, TARS1, PCBP1, CSTF1, FXR1, PHAX, ARPC1B, HSPD1, AMOTL1, H3C15, MRPS11, RBM12B, CHD1L, PRPF3, MRPL44, TMED5, H2AZ2, AAMP, NDUFA6, MCM5, RCC2, CDIPT, KIF2A, LSM3, BRIX1, RNF114, NOP2, LARP4, NSA2, HSPA8, ACAD11, METTL13, AP1M1, SYMPK, METAP1, TASOR, ILF2, KHDRBS3, SCRIB, ALDH18A1, CBX8, DHX57, DCTN2, RAE1, UMPS, RPS4X, IMMT, SUPT16H, RPL15, NKAP, ABCD3, ARPC5, FAM184B, RPL35A, GTPBP4, RPL10A, H2AX, HSDL2, CTTN, NKRF, CNOT1, NDUFS1, KARS1, RPL9, CHTOP, NOL10, STRBP, SRP68, PTPMT1, MRPS18C, YWHAG, GCN1, RPSA, RPS19, PSMC1, SUGP2, RANBP2, UBE2L3, PDLIM1, TP53, PPIH, PTBP1, LTV1, PABPC1, ABLIM1, LDHB, RPS7, RIF1, SRP14, SF3B4, EEF1G, TJP1, ZBTB2, SNRPE, HSD17B4, DDX28, SFPQ, POLR2I, NUMA1, YWHAQ, TNPO3, CD2BP2, ZC3H4, SARS1, API5, NOP16, DAP3, EXOSC10, FAF2, NUP214, CHERP, RPS24, RPS6, RRBP1, UPF2, NAP1L1, PHB1, XRCC6, KRR1, WDR43, PDCD2L, HNRNPA0, NT5DC2, ATP5F1C, GART, LUZP1, PRMT3, TRA2B, ATXN2L, DCD, SNRPC, EXOSC5, MARS1, LIN7C, PYCR2, SMNDC1, TPM3, DNAJB1, DRG2, RNF2, GSPT1, NTPCR, MYH9, SNRPG, DHRS7B, GEMIN4, AIMP1, WDHD1, RPL19, QKI, TARS2, DARS1, FARSA, LMNB1, EEF1E1, PSMD8, MT-CO2, NCBP3, CNOT12, EIF3B, TRIM25, GMPS, RBBP4, OAT, RECQL, SNRPN, SNU13, SRRM2, NEFL, RAP1A, RPS10, PDHB, VIM, SLC1A5, LHX4, HNRNPU, GTF2E2, HEATR1, AURKA, NOC3L, RRP1B, GSN, TRIM26, CLINT1, HDDC2, NAA10, APOBEC3B, NUP205, TPM1, ZIC2, STT3B, ALDH3A2, RARS1, POLR1C, MYL12A, LENG9, HDAC2, ARPC5L, IPO4, ACTBL2, SRM, RPL32, RRP12, DDX54, PATZ1, FXR2, MCRIP2, COPG2, KHDRBS1, NIP7, PCBP2, SMU1, SEC23A, PSMF1, KIF5B, UHRF1, RPL5, DRG1, NPM1, RPL35, MRPS22, NOB1, SLC25A17, PHF5A, ECHDC1, MAP2K3, RBBP6, MKI67, EIF2S2, RAVER1, PEX14, MSI1, KPNA2, GIGYF2, NOC2L, PARP1, IARS1, PSMD11, AMOT, POLDIP3, SDHA, EIF3H, H2AC14, PDCD11, BUB3, SPECC1, BCAS2, NEBL, MTREX, PPP6R3, EIF3C, MATR3, SNRPD3, SEC16A, HADHA, MSH6, LASP1, DHX38, ZNF384, CCT6A, CKAP5, NOP14, RAB3GAP2, IPO9, LSM14A, TOMM40, BAZ1A, NONO, ITPR3, RPRD2, FKBP5, MPHOSPH6, EARS2, AHSA1, AGO1, NDUFA10, RBM14, COPB1, SKP1, XRCC5, CDK1, BCAP31, RPL37A, TOMM22, LAMTOR4, U2SURP, XPNPEP3, MRPL16, TRMT10C, LRRC59, GPBP1, MRPL38, MKRN1, LRRC40, RPL36, SON, TUBA1C, DDX27, ACTN1, RTCA, YTHDC2, C1orf35, LIMD2, TIMP3, SLTM, EEF1D, ZCCHC3, SRPK1, DDX41, MPC2, GYS1, MYEF2, COPZ1, RFC2, FMR1, LARP7, MRPL23, MRPL58, EIF4G1, GRWD1, AP2M1, GCDH, BAG2, RUVBL1, DSTN, HNRNPDL, MBNL1, NARS1, PALS1, RPL26, PPP1R18, YWHAZ, VDAC2, FHL2, PEF1, ABCF1, COPG1, SRP9, RPS3A, HSPA9, RBM8A, CORO2A, PSMD12, CSNK1D, SLU7, EBNA1BP2, RPL13A, DDX47, ADNP, EMD, TRA2A, TUBB, NAMPT, DNAJB11, TECR, NAA15, RSL24D1, PPIL1, HELZ2, PHGDH, LSG1, HNRNPL, MYH10, DNTTIP2, ZNF593, HOMER1, AIMP2, MCM7, EIF4A3, GTF3C1, SLC25A5, ACTN4, CPNE3, SNRPA, RAN, VIRMA, MYH6, HNRNPA1, ITCH, RPL23A, CASS4, SLC25A10, UTS2, SVIL, CNP, ZW10, MRPL24, EIF1AX, MRPL14, PPP1CB, KPNA3, OTX1, UBA52, SLC3A2, THOC7, RAB6B, SCAF8, RPL34, CFL2, ADSL, SLC25A1, HBA1, PPIL4, ZNF281, CCT7, MRPS5, DDX1, EXOSC2, ZC3H15, DBR1, H1-0, HNRNPM, MRPS23, ZNF318, TNRC6B, ACAT1, SLC25A11, KRI1, CTSA, SF3B3, NAA50, TRIM4, PKP4, TUBG2, HSD17B12, GNL3L, APOC3, CKAP2, RPN2, RPLP1, ALDH1B1, TRIP12, POLR2C, SRSF3, SNRPD1, MRPS21, SPECC1L, PIN1, CCDC9, TDP1, TUBAL3, RPL10, VAPB, GADD45GIP1, L2HGDH, BRK1, AP2A2, ELAC2, DDX21, DDX55, RBMXL1, COPE, CDC27, RTCB, CCT5, RPA1, FAM120A, PRKRA, EIF3K, DHX15, LONP1, MYO1E, NCAPG, POTEE, EIF4E, RPS17, ACTR2, AFG3L2, ZCCHC8, CAAP1, WDR33, CDC20, STT3A, ATP5MF, PEX5, LSM8, DNAJC9, DSG2, SPTBN1, RPL18A, JUP, ATP1A1, RPS11, MRPS15, KIF2C, CPSF3, RBM6, BAZ1B, TSLIG3B, NDUFB10, MPLKIP, PDCD6IP, DIS3, RPL21, PRPSAP1, ATP5PD, SLC25A13, NDE1, NDUFV1, IDH2, MPRIP, DDX17, SRSF4, SSR3, RPS3, AP1G1, YLPM1, ARPC2, PDLIM7, FLNB, EPPK1, PRDX3, PAWR, LSM12, TAF15, PDLIM2, TWF1, MYBBP1A, SRSF2, KIAA1614, R3HDM2, TNRC6A, ATP6V1D, DDX39A, EXOSC7, RPS29, GRSF1, DDX50, EIF6, EIF3D, TAGLN2, VPS51, MRPL53, CPSF6, MRPS10, ABCF2, PHB2, PRPS1, RPL38, DYNLT1, FBXO22, SNRNP40, EFTUD2, PRKAR2A, AGK, EIF1, G3BP1, ZNF106, PGM3, CKB, TP53BP1, RPL14, PRDX1, ZC3H7A, NPM3, SMC2, OTUB1, RNPS1, CSTB, RPL17, CNN3, EIF4A2, PCNA, SEC61G, ASNS, PES1, ARF1, POLR3A, AIFM1, IMPDH2, HEXIM1, CWC15, NDUFS2, SACK1D, TUBB3, PRRC2A, YBX3, RPL27A, FUS, MCM4, PRRC2B, LAS1L, ATP5F1A, HEATR3, MKRN2, MRPL47, DHX40, XTBD1, AP3D1, COX7A2, C3, TK1, LDHA, PAN3, CNOT3, CPSF4, IK, FTSJ3, PFKM, POLR2E, ALYREF, YTHDC1, DNAJC7, SRSF10, C1QBP, SNX9, TMOD3, SURF4, MRPL4, DDX3X, EWSR1, MRPL28, ATG13, TFIP11, SMC3, RPS16, SLC25A3, XRN2, MAGOHB, FUBP1, SRSF9, SAP18, CDC37, BANF1, RPLP0, DHX9, HSPA6, CCT4, PNN, SART1, TIAL1, RPS20, RPS23, IQGAP1, ATAD1, CAPZA1, DERL1, G3BP2, GNAI1, EDC4, TTN, CHD1, EIF3E, MRPS14, DCTPP1, NOL9, TUBA1B, EIF2S3, SEC22B, RBM27, ATP6V0D2, RPS15A, DNAJA3, TRMT1L, PUM2, ZNF512, CCT8, DDX19A, DUSP11, ATP5MG, ALKBH5, UTP14A, SLIRP, TOE1, PUM1, NXF1, WDR37, PPIA, RPL18, DDOST, PPP2R1A, PRKDC, GNL3, RNMT, MRPL37, RPS12, SSB, MBD3, RACK1, HP1BP3, WDR5, BUD31, YWHAB, LMNA, TOP2B, CKMT1A, DARS2, PYGL, SNRPD2, PCMT1, MRPL33, PPP1R9B, GMNN, CETN3, BBX, EIF3I, TARDBP, NCOA5, RADX, RPL27, CAD, CDC42, FASN, DOCK7, CORO1C, H2BC26, DCAF7, SSRP1, RPS21, PELO, CDC5L, HNRNPUL1, WDR77, LPCAT1, MYL6, WDR26, HBB, PFDN5, PRPF6, RPLP2, KPNB1, ZNF622, CAPRIN1, ZC3H11A, TIMM44, DAZAP1, THOC2, RPL29, MRPL21, NFX1, BAIAP2, SF3B2, EXOSC4, STON2, VARS1, RPS8, DCP1A, MCM6, NIPSNAP1, EIF3A, PFKP, EEF2, PRMT1, NCBP1, NUBP2, FLNA, TDO2, NMNAT1, EIF4ENIF1, TMEM33, RAI14, H4C1, MRPS7, ISG20L2, TUBB4A, EIF3F, NUDT21, UQCRFS1, PTCD3, OPTN, YTHDF3, DKC1, TUBB6, STK4, CDK12, FYTTD1, NUP155, CSNK1A1L, DYNLL1, CPSF2, FAM168A, SGPL1, TPX2, SMARCA2, TRAP1, PURA, POLE4, ALG1, HSPA1B, HNRNPLL, RBM7, MRPS30, RBM3, DNM2, NMD3, IGF2BP2, HNRNPH2, SERBP1, PDS5B, GTF3C3, ZNF638, EIF4B, PPP1R10, NACA, CTNND1, RC3H1, TEX10, CBX1, CRIP2, HNRNPC, NDUFA9, ILF3, SRRT, DHX30, CSE1L, AAAS, PRRC2C, EMG1, TOP2A, AASDHPPT, POLR2H, PSMC3, ELAVL1, DDB1, MEAF6, TUBB2B, SLC12A2, PRPF31, RAMACL, PRDX6, RCC1L, STOML2, PPP2R2A, TBL1Y, CMAS, PAN2, MRGBP, HLTF, TUBB4B, NSUN5, SPTBN2, SHMT2, BOLA2, PRPF4, RANBP1, PABPN1, DNAJA1, RPS27, PLEC, EIF4G2, SMC1A, GPATCH11, SIPA1L1, TRAF4, ARF4, NUP93, NEFM, ADAR, ELOC, PIK3R4, LBR, ATP5ME, RBFOX2, TMA16, UQCR10, PDZD11, PHF6, CDC73, HRG, PATJ, KIF23, TOMM34, RPL28, TFG, ZNF346, KPNA1, PFKL, ACTA1, CALU, MRPS27, HELZ, NOP56, MAGEB2, MAPK1, RAMAC, TEFM, IGF2BP1, MRPL49, SF1, NOP58, MRM3, GAR1, TCP1, YME1L1, MRPS18A, HSPB1, RCC1, TOP1, DDX5, PKM, EIF3G, ARCN1, DPM1, SNRPF, DDX6, PMPCB, ATP5PB, CENPF, CCNT1, RPS26, ATP6V0A1, PIP, UPF1, WTAP, VBP1, CDK2, STRAP, NUFIP2, STAT1, OLA1, NAT10, SMARCA5, ACP1, RBM25, NUP133, LYZ, FIP1L1, CBX3, MAPK1IP1L, SRSF7, EIF2AK2, ATAD3A, CTSB, CIRBP, RPS18, PRPF19, AP1S1, SAFB, PSMC4, ARPC1A, SF3B6, PPP1CA, CASC3, WDR82, TXN, EIF4E2, ERLIN2, LARS1, TRIP6, NXT1, HSP90AB1, RBM45, MRPL46, NOL6, HACD3, RNH1, PSMA5, LARP1, PRC1, RPL8, ARPC4, SAV1, POLR3B, MYO1C, POP1, SLC25A12, HNRNPK, STAU1, HUWE1, MYO18A, RPL7L1, SP7, GLYR1, NUCLEOLIN, CTPS1, HMCES, DAD1, SDHB, MMP16, CRNKL1, PFN2, NDUFV2, SSBP1, YTHDF2, RBM39, TES, ACIN1, U2AF2, RNGTT, USP10, DDX18, NPEPPS, DHX36, MAP7D1, LRPPRC, PKP2, PPP1R9A, MTCH1, ATP5PO, PRPH, ACTR3, ZYX

Column: 41467_2024_49105_MOESM6_ESM.xlsx-WT__Vector-Gene
Genes (1388): SLC25A17, DDX27, KPNA6, ACTN4, SNRPF, SMARCC2, DKC1, NDUFA10, RPL28, CLTC, ELOC, TMOD1, DNAJB1, MSH6, DYNLT1, HSPB1, SAV1, AIMP2, NEFL, UQCRFS1, MCM5, CPSF7, GTF3C1, NUP155, RPL7A, UBXN1, RBM39, ELAVL1, DDX39B, HNRNPR, TPM3, MAP7D1, GPATCH11, LENG9, OTUD4, H2BC13, RECQL, SF3B3, RAI14, H2AZ2, NIP7, UACA, CTPS1, TWF1, ZNF384, RPL18, MRPL14, ARF1, SYMPK, MRPL53, LHX4, CKAP2, NMNAT1, NCAPD2, MRPS31, YWHAG, ANXA2, HSD17B4, EIF3A, SLC25A13, ZNF157, PIK3R4, DCAF7, HMCES, ZFR, MTPN, ILF2, ABCD3, UMPS, MYO1C, MAGED1, MRPS27, TIMP3, CSTF1, AKAP8L, GPBP1L1, FAF2, RARS2, ACTR1A, MRPS18C, OTX1, PKM, PSPC1, SEC13, CCAR2, RAP1A, PPP2R1A, CD2BP2, UQCRC1, XRN2, PDZD11, RPL37A, HSD17B12, EWSR1, NOC3L, RFC4, CENPF, MRI1, GTPBP1, RBMX, APOC3, CSTB, ZC3H11A, RNGTT, RNH1, GARS1, USP54, FBLL1, WDR26, PRPSAP1, TUBB4A, MMP16, TK1, MKRN1, LMO7, RPS8, PRPF31, AIMP1, MEPCE, STRAP, COXFA4, PRRC2B, BBX, ACTR2, NUFIP2, NCAPG, NOB1, PRC1, AP3B1, PTPMT1, HNRNPA0, EIF3K, RPS19, PCMT1, ALDH18A1, EIF1AX, POLR2I, PGM3, RPL17, TRIM28, PUM1, MRPS23, MAP4, MEAF6, PRPH, WDR12, CPNE3, RPL18A, DDX17, ACLY, IGF2BP3, MRPS35, MRPL16, STRBP, ATP6V0A1, PRDX4, TECR, TUBB2A, LASP1, TEX10, XRCC5, PPP1R12A, TMOD3, RPS17, TRMT10C, FUS, SNU13, MRPL21, TDP1, FAM184B, RAMAC, ITPR3, RPL6, SNRPE, MRPL13, RPL5, SRRM2, PAICS, MOV10, IARS1, SPECC1L, KHDRBS3, AAAS, LUC7L2, RPS23, SECISBP2L, EXOSC1, TPX2, DNAJC7, LARP4B, H3C15, GAPDH, MRPL50, MRPS25, SSB, THOC2, RBMS1, ZW10, GPBP1, KPNA1, DDX55, PPIL4, UBA1, GAN, HSPA8, EIF4A3, LIMA1, C4A, TNRC6B, MBD3, PRKDC, RPS12, RPS18, RBMXL1, TCP1, TUBB4B, DDOST, NSA2, ATP2A2, HPRT1, LRRC47, LRRC40, EEF1B2, UHRF1, TUFM, PRKAR2A, CHD1, PAK1IP1, ARPC1A, FUBP1, APOBEC3F, DDX39A, RPS11, RPL22, RPL15, EIF4B, HBA1, YTHDC2, LARS1, ZC3HAV1, GSPT1, PRDX3, PPP1R10, LSM3, NSMCE2, DSG2, TDO2, MRPL28, HNRNPH3, SPTBN1, TMED5, NAT10, SSR4, RPS16, EXOSC8, ZNF703, ARID1B, ALYREF, FMR1, RCC1, RPRD2, MRPS7, TAF6L, PRPF8, NOC4L, GSTP1, RSL24D1, DDX52, TRIP13, ITCH, NKRF, RPS3, HDDC2, MCM4, MCRIP1, TUBAL3, EIF2AK2, LSM8, PRDX5, AP2M1, IDH3B, LARP1, PAIP1, DOCK7, RPL10, PABPC4, GTPBP4, PPP6R3, CAPRIN1, CTTN, AHCY, POLR3A, ERICH3, COPG2, VAPB, DNTTIP2, DSP, NUMA1, U2AF2, PRMT3, SPTAN1, SURF4, SAFB2, HNRNPU, C8orf33, RPL36, SEC16A, RPL14, CDK2, PDS5B, NAA50, TIMM23B, EMG1, ETFB, SERPINH1, COIL, NFX1, MARS1, AP1G1, ZNF207, SRSF9, FERMT2, RPL13A, LDHA, SNRPD1, FAM168A, TIMM50, RADX, ZCCHC8, CDC40, PPP1R9B, CKAP5, RPS10, MSH2, MYL6B, STK3, RPS15, CNBP, SNRPD3, ZYX, RPSA, ATP5PO, MRPS14, KIFC1, CCT3, NOP58, NDUFA9, ZCCHC3, STT3A, SRP9, NPM3, LUC7L3, EIF2S2, RAB1B, NXF1, VDAC1, PLK1, EIF2S3, SON, GRB2, SRSF3, ACADM, LIN7C, HSPA6, NUDT16L1, U2SURP, NIFK, ATP5PB, RPLP0, PWP1, VIM, COPA, RPL31, TIAL1, RFC2, WDR5, MYL12A, GTF2E2, MRPL33, JUP, TPM4, LRPPRC, DUSP11, RPL13, NMD3, NAP1L1, PPP2R2A, RBBP6, STAU1, PYGL, ACIN1, RPS4X, ELAC2, TUBB2B, MYO5A, SMG7, ATP5ME, SLC25A1, RPN2, EPRS1, GART, EXOSC2, IDH3A, BAZ1B, ASNS, BRIX1, EARS2, NCBP3, RAB3GAP2, C3, ARF4, TUBB, NAA15, RAE1, CDIPT, MPHOSPH6, PDIA6, TRIM56, PRSS3, MPLKIP, MRPL47, RPLP2, PRDX2, IQGAP1, NCLN, SSBP1, ARPC3, KHSRP, PSMC4, RPS25, RPL8, CSDE1, PDLIM2, RCC1L, LRRFIP2, AURKA, HSDL2, PRRC2A, EIF4E, STON2, VARS1, CPSF4, SURF2, DNAJA2, PHB1, PIN1, FASN, CRIP2, RPL11, SH3BGRL2, EFHD2, DHX29, ATP5F1C, CLPX, RANBP1, TP53BP1, IDH2, MRPS22, DHX37, MAP2K3, RPL4, PAN2, MAPK1IP1L, C5, PRPS1, THOC7, YWHAZ, MRPL49, FLNA, HACD3, IGF2BP1, NUDT21, PABPN1, ZNF593, BCCIP, AFG3L2, PEF1, RPL23A, HEATR1, MRPS12, SRP72, SLC25A10, CPEB4, SNRPD2, RCC2, CAPZA2, ERLIN2, GATA6, MKI67, BCAS2, IK, GYS1, CPSF3, DAZAP1, AATF, PSMD12, ARPC5, ARPC5L, RPL12, ORC5, RPS6, PTBP1, SP7, CKMT1A, NDUFB4, EIF3I, TPM2, POLR2H, HSPA1B, PPHLN1, NONO, DDX19A, FKBP5, ZC3H14, NPM1, SF3B6, GCG, RPS27L, SAP18, NDUFS2, PUM2, SNRNP200, RPS13, ALDH1B1, IPO5, PRKRA, SFPQ, DYNLL1, NT5DC2, MRPL24, LAS1L, YLPM1, EIF3F, AASDHPPT, ACTR3, EIF3M, PES1, DHX9, HSPA5, DAP3, BRK1, SDHB, WDR1, CPSF6, AMOTL1, LBR, TIA1, YTHDF1, RPA2, NOL9, EIF3L, HNRNPA2B1, MRGBP, PSMA5, CHD2, SPECC1, PLS3, PAIP2, BOLA2, NPEPPS, CGN, TSLIG3A, SLC25A3, MTDH, CLINT1, MRPL44, CCT6A, FAM120A, TIMM44, LARP7, CNN2, PSMB1, ACTN1, AP2A2, FHL1, NOP56, BAG4, EIF3H, PHC2, MYH9, YTHDF3, SF3B2, CTSB, AKAP1, GNPDA2, PFKP, MCCC2, SART1, MYH10, NDUFA8, LMNB1, TJP1, SUGP2, VPS35, RAN, DDX41, POLR3B, PON1, RPL26, HSPA9, ADNP, DYNC1H1, HNRNPC, H4C1, SNRPA1, EIF2B4, PHF5A, ZC3H7A, MYL6, MRPS11, MRPL41, EIF6, EFTUD2, EIF4G1, PCK2, HNRNPD, NDUFS3, DLGAP5, DLAT, ATXN2, CHERP, CCT2, PPP1CA, CDK1, MRPS34, ZNRD2, DNAJC9, NDUFS7, DHX30, MRPL10, SLC25A4, MRPL46, CCT4, SGPL1, KIAA1614, CORO1C, RPLP1, TAF15, RPL35, CTNND1, SNRPN, GEMIN4, PFKL, CAPN2, PPIA, HNRNPH1, PFKM, RPL3, FAM120B, PIP, KPNA2, WDR77, RFC3, XTBD1, ATP5MG, NEXN, HDLBP, GFPT1, AGO2, BCLAF1, ACAT1, ZC3HAV1L, AKAP8, HNRNPDL, ABCF1, SAMD4B, PRDX6, RPS26, PSMF1, RNPS1, EXOSC5, PPAN, MRM3, RPP30, PRRC2C, RALY, KPNB1, SVIL, LPCAT1, PNN, CMAS, TUBB6, CCT5, RPL27, DDX47, NIPSNAP1, PYGB, R3HDM2, TOP2B, DOK6, ARL1, RIF1, CCT8, MRPS18B, DDX24, RRP12, POLDIP3, RBM4B, EDC4, TFG, TARS1, FIP1L1, PCBP2, PDHB, GCDH, CDK12, CFL1, ASS1, CALU, RBBP4, RPS27, RRS1, RPL7L1, RTRAF, LYZ, SMARCA5, PSMD10, ATP5MF, PAWR, PPIL1, PRDX1, ARPC1B, CSNK1A1L, ABCF2, MRPL58, NOL6, LSM12, MRPL9, IMPDH1, SLC25A11, MRPL57, SCRIB, ECHDC1, CIRBP, FBL, DDX50, CAND1, HDAC2, SFXN1, PMPCB, TRA2B, RUVBL2, HNRNPF, PYCR2, NAA10, TWF2, RBM12B, HEATR3, DHRS7B, PHGDH, NDUFS5, LTV1, EIF4E2, GLYR1, KRI1, TRIM25, TRIP6, ATP6V0D2, HBB, TBC1D17, H2AC14, RPL30, ATP6AP2, EXOSC6, CPSF1, PRPF4, YBX3, WDR33, NUP188, THOC6, CHTOP, RBM3, CSE1L, EPPK1, SSR1, STT3B, SRRT, TUBA1B, DHX15, PURA, DZIP3, COX7A2, CASS4, CDC5L, SNRNP40, RPL29, SF3B1, LDHB, USP7, COPG1, RTCB, MRPS5, EBNA1BP2, RRBP1, RACK1, RPL19, FXR1, MRPL19, GMPS, PDCD2L, RNF2, DPM1, EIF4G3, RPS14, TUBA1C, TMA16, DCD, RPL35A, CBX8, HSD17B10, MRPL38, USP39, MPRIP, UPF3B, AP3D1, ZNF512, RPL9, KRT18, HP1BP3, SLC12A2, ZIC2, HNRNPUL1, SHMT2, TUBB3, PPP1R9A, IMMT, BAIAP2, NDUFA13, TOP1, C1orf35, KPNA3, OAT, FEN1, RBM6, NUP133, DNM2, RPL10A, H1-0, TRMT1L, TRMT112, PAN3, DBR1, IGF2BP2, MTCH1, UBA52, RBM26, PDCD11, G3BP1, RPS5, SLIRP, CKAP4, EXOSC4, SKP1, SLC25A32, SERBP1, TASOR, ATP5F1A, TOP2A, DIS3, RCN1, PCNA, DERL1, MSI1, CAPN1, RSL1D1, TRIM26, DDX5, MYCBP, HMMR, DHX36, RPL34, AGO1, CYC1, IPO9, ARPC4, NEFM, NUCLEOLIN, PRPF3, DNAJA3, CDC37, C1QBP, TNRC6A, ATP5F1B, CETN3, RBM45, IMPDH2, ZNF346, POLR1C, API5, RFC5, SRSF5, SRSF1, HUWE1, MPHOSPH10, ELOA, MFAP1, CAAP1, AHSA1, NOSIP, EXOSC7, PPP1CB, MKRN2, PFN2, TEFM, TFAM, TARDBP, MRPS9, HDHD5, SIPA1L1, WTAP, RNF138, YME1L1, DDX6, TRAP1, MCRIP2, FXR2, HADHA, CNOT1, DNAJA1, SRPK1, DNAJB11, YWHAQ, EXOSC9, CENPV, SCYL1, EIF3C, SRP68, MCM3, DRG1, DHX38, EDC3, MYEF2, EMD, ARHGDIA, MPC2, PKP2, DHX40, DDX18, SSR3, ADAMTS1, FLII, TFIP11, EIF2S1, EIF4H, TRA2A, EFHD1, PFAS, CAPZA1, RPS7, PSMC5, PGAM5, NUSAP1, MRPS17, DCTPP1, NARS1, TSLIG3B, RC3H1, CBX3, DARS2, DDB1, MYO1E, ZBTB39, SLC25A6, VDAC2, NOP14, LARP4, AGK, COX5B, LUZP1, EIF3B, HNRNPH2, PSMD8, MCM7, UQCRC2, UBE2L3, RNMT, MTHFD1, ORC2, HSPD1, TARS2, LAMTOR4, DSTN, HADHB, KIF23, RAB6B, CSNK1D, LSM14B, QKI, NDUFV2, MBNL1, GTF3C3, HNRNPK, PNP, IPO4, HELZ2, LSM2, UPF2, TMPO, PLAT, KIF5B, RO60, TP53, DBN1, ACAD11, FLNB, NDUFB10, ATP5PD, DGKQ, BUB3, PRPF40A, LSM14A, DARS1, DDX1, PRMT5, DAD1, MRPL12, SRP14, SRSF7, PELO, KARS1, DDX54, TMOD2, TOMM34, EIF4G2, DCP1A, GAR1, HNRNPUL2, SNW1, WDR75, KIF2A, NOP2, THRAP3, CRNKL1, YY1, EIF4A2, BANF1, MRPS26, EEF2, PRCC, TPM1, ILF3, SNRPG, SRPRB, KIF2C, CPSF2, XPO1, NUP62, RRP1B, CAD, MRPS18A, SNRPC, SRSF10, CCDC9, LMNA, GNL3, KLHL12, RCN2, ZNF326, RTCA, RPA3, NCBP1, GSN, SRSF4, WDR37, MAPK1, PABPC1, STUB1, RBM25, EIF4A1, PSMC3, NES, ACTL6A, HSP90AB1, SLTM, ZC3H15, HNRNPLL, TTN, RPL21, ATAD3A, TOE1, RBM27, RBM17, DRG2, TAGLN2, MRPS10, CNN3, POLR2E, MRPL37, PSMD2, MRTO4, CARS1, TRAM1, MYBBP1A, SHMT1, RPL23, RBFOX2, NDUFA6, SRSF2, RPL7, RNF114, EEF1A2, PSMD3, RPS2, TIPRL, SMC1A, EIF3G, SARS2, ADAR, GADD45GIP1, MAGOHB, CKB, CSRP2, RPS15A, BAZ1A, SRSF6, DNAJB6, MCU, SMARCA2, CALM3, NOP16, DIMT1, DNAH8, PLRG1, TBL1Y, YTHDF2, BUD31, RBM7, PTCD3, SEC61G, RPRD1A, ZNF622, POLE4, NTPCR, GNL3L, COPZ1, SSRP1, FUBP3, MYH14, PHAX, H2AX, TSLIG2, MTREX, H2BC26, RBM8A, SMC3, GRWD1, ACTG1, SF1, RAVER1, EXOSC10, NOC2L, PPIH, PKP3, ATXN2L, STOML2, SNRPA, SLC25A12, LONP1, RPA1, MRPL4, PRPF6, CALD1, GRSF1, EEF1G, MRPS30, PURB, HDAC1, MT-CO2, LIMD2, CSNK2A3, CNOT9, NDUFS1, RARS1, SDHA, HNRNPL, NDUFAF4, RBM22, ABLIM1, CCT7, ARCN1, SACK1D, SRM, NOL10, GNAI1, MYO1D, SLC3A2, EEF1D, EIF1, NAMPT, CEBPZ, YWHAB, NKAP, RPS3A, PDLIM7, RBM4, CHD1L, CRKL, HOMER1, SYNCRIP, NCOA5, ELP1, ZNF281, TES, METAP1, UQCR10, RBBP7, PRPF19, ATG4B, VPS51, UCHL1, PPP2CA, RFC1, ATAD3B, TDRD3, FTSJ3, ADSL, AAR2, YTHDC1, HRG, DDX3X, PHB2, ARPC2, RPS28, SARS1, FARSA, NSUN2, AP1M1, BAG2, METTL13, AIFM1, RPS20, PATZ1, KHDRBS1, PRMT1, NDE1, HNRNPA1, TJP2, TRIP12, ERH, KIF1C, ALDH3A2, NEBL, LRRC59, BCAP31, PARP1, XRCC6, ATP6V0D1, USP10, PATJ, CDC73, NUBP2, VIRMA, SCAF8, ALKBH5, RPS21, WDR43, RAMACL, PKP4, FHL2, HNRNPAB, MOCS2, ATP5MK, NME1, CBX1, COPE, CASC3, PSMC1, PALS1, TXN, RBM15, VBP1, CFL2, POLR2C, CDC27, HEXIM1, YWHAE, TCF20, EIF3E, STK4, RPL27A, LYAR, FARSB, UTS2, MATR3, FAM168B, RPL38, MRPS15, H1-2, EIF4ENIF1, SRP19, ALG1, CAPZB, PDCD6IP, MYO6, NXT1, PCBP1, RPS29, PFDN5, SLC25A5, ISG20L2, AIF1L, RANBP2, RRP15, UBAP2, EIF3D, RBM14, TMEM33, TOMM22, UPF1, CORO2A, OLA1, CHD4, PSMD11, FYTTD1, PPP6C, CEP55, OTUB1, PPP1R13L, POP1, SMNDC1, G3BP2, HSP90AA1, COPB1, VPS37B, ZC3H4, TUBG2, SLC1A5, UBAP2L, GLB1, RPL32, NDUFA5, UTP14A, SUPT16H, MCM6, FBXO22, RPS9, POTEE, ACP1, DDX21, EIF5A, MAIP1, U2AF1, ZNF638, NDUFV1, SNX9, PSMC6, DCTN2, EEF1E1, ATP1A1, LAMB1, APOBEC3C, KIF14, RUVBL1, HNRNPA3, ZNF318, KRR1, HNRNPM, TFB1M, MRPL23, AURKB, MRPS28, RPL24, GCN1, P4HB, TOP3B, WDR82, NSUN5, APOBEC3B, GIGYF2, AMOT, ARHGEF2, PLEC, RPN1, RPS24, SEC23A, SAFB, HELZ, MYO18A, SMC2, CNP, CTSA, SF3B4, PHF6, NUP93, SLU7, DYNLRB1, YBX1, DHX57
